Gene lists read by software from the paper's tables and supplementary files (Rummagene). Names were converted to human gene symbols, whatever the organism studied; row order is not kept.

Genes (17): C1orf198, CENPE, COPG1, DHCR7, EIF3C, FAM135B, GATA1, KDELR1, KIFC1, MYBL2, NECTIN2, RCC2, TACC3, TICRR, TOMM40, TRMT1, TROAP
Column: 41598_2017_Article_18773.nxml--Gene_symbol
Caption: was applied and it achieved an area under the curve (AUC) of 0.674 (95%CI: 0.612–0.7**3**)  18 genes that could predict lymph node metastasis in a common populationKDELR1NECTIN2DHCR7C1orf198GATA1TOMM40TACC3EIF3CCENPETRMT1LOC100128076RCC2MYBL2KIFC1COPGFAM135BTICRRTROAP

Paper: PMC5762631
